Paper: PMC4039489
Gene lists read by software from the paper's tables and supplementary files (Rummagene). Names were converted to human gene symbols, whatever the organism studied; row order is not kept.

Column: pone.0098187.s018.xlsx-FFvsFFPE_int40vs41vs42_add-info-genes
Caption: genes, respectively. Gene ID and test statistics of the 1,494 genes are listed in **Table S4**  Gene ID and test statistics of the 1,494 genes found commonly affected by FFPE. Gene ID and log2 fold-change (logFC.XXX), average log2-counts per million of all libraries in the set (logCPM.XXX), likelihood ratio statistics (LR.XXX), P values (PValue.XXX) and false discovery rate (FDR.XXX) for the colon (COL), prostate (PRO) and bladder (BLA) sets.(XLSX)  Click here for additional data file
Genes (1466): TSPO, FBRS, ASF1A, MIF, HMOX2, PGK1, TMBIM4, IFT54, ARPC5, FBXL20, CYFIP1, STAP2, CSE1L, POT1, MRPS22, DNHD1, ASCC1, RAB25, ISG15, IFIH1, MORF4L2, THYN1, AGL, ZNF814, GMCL1, MGRN1, MUC2, ATP5F1B, TMEM50A, WDR83OS, SH3BP5, PEX1, RPLP1, ATP5MK, UROD, STT3A, RHOB, PIGU, KPNA2, CBR1, NDUFA10, ATXN7, EIF4E, DNAJA2, CRNKL1, CNOT9, USP38, PSME1, CCNB1, ELK3, FGD5, MTHFD2, DDX41, FBRSL1, ATP6V1H, C6orf132, THAP5, MDC1, ANTXR1, DNM2, PSMD7, BCL3, THOC1, BZW1, SKP1, LENG8, MTHFD1, GABPA, ATXN2L, RTCB, CHCHD2, PEDS1, GATA3, NGLY1, PDIA3, PAPSS1, NSMCE4A, RUVBL2, PTGES2, NQO1, ZNHIT6, SOCS7, MCCC2, KCP, UBE2Q1, NFATC2IP, SUCLG1, RAB7A, DNAJC1, STK3, TOR1B, GHITM, SNRPE, FZD6, SAT1, MYCBP, H1-5, SND1, LGMN, UQCRC1, MDM4, SDHB, TMEM14C, MCM5, ZFHX4, FUCA2, UBN2, AHNAK2, SSC5D, MGAT2, MRPL15, GORASP2, ZNF662, EIF2AK3, LACTB, NUP54, FAHD1, TFB2M, EXOG, IL4R, ZNF664, DPP3, NUP42, CNIH4, SDHC, TBCK, RB1, LACTB2, ACSM3, XRCC5, RPS23, FAF1, TARS1, NDC1, OAT, NSF, PRPF31, BAHCC1, IER2, CATSPER2, ZNF585B, HLA-F, SLC30A5, ANKRD52, SLC35B1, PALM2AKAP2, METTL3, COX7C, SCAMP3, CUL3, PRKRA, DHCR7, KRT18, DEPDC1, SIL1, UQCR10, SEC61G, AMACR, HIVEP3, MFSD11, NDUFS8, LAMA5, PSMD1, MAGED2, ZNF703, KATNBL1, TMEM126B, KLHL9, CCSER2, AGR2, VPS16, BRD4, PROSER3, DMWD, TWF1, VDAC3, RPL27, SSH1, CYP27C1, PES1, H2BC12, RPS19, FLII, CHRDL2, PRORP, TSFM, POP7, NDUFS2, GAB2, ATP5MJ, EDC4, TBX19, ATG101, C1QBP, SMC5, RBFOX2, BORCS7, TMEM60, NDUFS5, RSRP1, KRT19, MRPL40, ARF1, GSS, SNX1, TCP1, ABCE1, APOBR, FBXO8, MAGT1, PSMB1, STK26, CNOT2, OAF, GUSB, DDX60, MNT, DCAF4, ATP6V1D, MRPL9, ZMPSTE24, BTNL9, CAP1, HSD17B12, PRELID3B, AFG3L2, SLIRP, CAPZA2, RBM33, SEC23B, RPS10, ANKMY2, CRYAB, ENO2, RTF2, ARPC4-TTLL3, ACLY, PPIA, NSMAF, C19orf33, H3C4, SH3BP2, DHX30, BLCAP, ENG, GDI2, NUP58, MAL2, PROSER1, RUNX1, TSPAN13, GALNT7, MAN1B1, COL1A1, POLR1B, CD9, RPL21, EID1, RBM12, VANGL2, ENSA, UBE2L3, ERC1, MECP2, ARMC1, SDAD1, SCAMP2, SNX14, BCL10, FAM3B, HIF1AN, GFM1, SLC35F5, KLHL3, XPNPEP3, GSKIP, C5orf15, SLC25A3, CCDC120, GFOD1, PPDPF, PHYH, MAP2K1, H2BC9, PRDM11, STXBP3, PSMC6, PRPF4, EIF2B1, ZFHX2, STUB1, MRPL32, ZHX1, HOOK1, INTS10, DRG1, AUTS2, KDELR2, ZBTB47, VDAC1, USF1, H4C5, VARS1, FASTKD2, ETFDH, APEH, SDHD, PPP2R5A, WDR12, OSTF1, NFASC, MPLKIP, HMGN2, H2BC5, LTO1, NFIX, RABAC1, PPARGC1B, GLI3, PPP1CA, MED6, CIAPIN1, ZNF609, FCGR3A, HNRNPA3, STARD10, SNRPB, ATP6V0C, CALR, NUMBL, RAN, HAT1, ABCF1, HSPB1, PCMT1, PSMC3, AFG2B, MTRR, MPZL2, COL6A1, ANXA7, JKAMP, SNRPD3, SLC12A2, CLIC1, TRNP1, LGALS3BP, ACTR10, NBPF15, RAP1GDS1, COX6C, MMADHC, ITFG1, RIPOR1, LRRC40, ATRAID, IGF2, ZMIZ2, ATL2, NME1, RPL23A, AMD1, C8orf76, MAD2L1BP, MICU2, ADARB1, HNRNPA2B1, PRMT2, PTDSS1, CFAP20, PSMA2, ARMCX4, CDC37, KANK2, SDF4, SQOR, H2AC6, EIF2S2, RPN1, CISD1, TFIP11, TXNDC9, UCHL3, DDB1, CKAP2, POM121C, GLA, GRPEL1, WIPF3, TPP1, SRSF7, RASA4, NEXN, MARCHF7, GOLGA5, PALM3, METTL8, MZT1, ARHGAP33, AIP, TANK, VCP, ECHS1, ZPR1, ZNHIT1, HEATR1, WDR46, NDUFAF1, EMC3, SRI, CPSF7, MICU1, FAM219A, EPB41L1, PFDN1, CCNG1, COMMD3-BMI1, EXOC1, TMED4, ANAPC1, SNRNP40, RBAK, PSMA1, ZNF644, DTD1, TRAPPC11, CNOT1, RPL36AL, XRCC4, EZH1, COX5B, GTF2H3, ALKBH2, TM9SF2, VPS29, RECQL, PLS3, PSEN1, CANX, MRPL47, BZW2, TMEM184C, THOP1, TCEA1, LMBR1, CAPZA1, SLC35E2B, DHX8, TOM1L1, KARS1, MRPL24, LOC728392, PPP1R12B, WNK2, EEF1E1, FAM91A1, PCGF2, NAE1, TMEM165, SP2, CYB5A, COXFA4, OTULIN, CACNG8, SMG8, CFAP97, DHX40, HNRNPH2, PHB2, DDX20, PSMD4, HSPA1A, ATF5, FAM227A, TNS1, SMAP1, HOOK2, IDH2, CD164, CHERP, PRKAA1, BCL9L, SMARCD2, COPG1, ERGIC2, CNDP2, MRPL13, AQP3, VPS45, ABO, H2AZ1, IDH1, HSD17B4, PRDX2, DNPH1, JRK, ZNF362, CHMP4C, PTRH2, SHMT2, SPPL2A, GNRH1, RFC4, ZNF551, CLIP3, H2AC25, PHGDH, DVL1, NOL4L, KYAT3, CCDC9B, LINS1, ATP5F1E, MRPL27, CD46, IST1, GNPDA2, COCH, EFR3A, GTF3C3, ANXA5, DDX23, TMEM59, BPNT1, NOSTRIN, HNMT, ANXA4, ZNF277, PARK7, SF3B6, ALDH9A1, COMMD4, TUBG1, TMED7-TICAM2, SARAF, TNFRSF25, KMT2A, DHX32, TAF15, MYL9, PODXL2, LRRC37A3, POM121, DNAJC3, STX16, HNRNPH3, LRPAP1, GPRC5B, HSF2, VPS11, TSHZ2, TSEN34, TCF7L2, ANAPC5, KDM6B, RPSA, MAVS, CD151, PAPLN, EGR1, XPO5, COX7B, PNN, COX16, GLUD1, PSMA3, CCT4, PLXDC1, NUP155, MSH2, PSMD14, ACTL6A, COL27A1, TMED7, GSTP1, PI4K2B, EXOSC6, NDUFB11, LIPA, CCT8, DLD, TFB1M, DLGAP4, BSG, PPP5C, SCP2, MRTO4, C5orf63, NUP93, PSMB10, IFNGR1, ALDH18A1, RWDD4, CLPTM1L, NUP107, TRIM66, NAV1, DMPK, COX4I1, MTX2, ERO1A, TEX264, WDR36, BRPF3, NUP98, RPS27, CCT7, DNAJC10, SLC6A8, ZNF207, BUB1B, NAA10, TAF7, TVP23B, TAF1B, PPM1G, RPL39, FIBP, EPRS1, PDE7B, CKS2, DIS3L, RERE, ICA1L, ERRFI1, ZSWIM9, ZXDC, ALCAM, RPS27L, ZNF830, SELENOK, PIAS3, RPS11, WDFY2, RBBP7, CNOT11, MAFK, GNL1, FOXI2, U2AF1, SDHA, NUP37, F3, PYCR1, PMPCB, CHCHD3, NDUFA6, FAM162A, PITPNB, WDR11, UBQLN1, GATAD2B, BCKDHA, CTNNB1, ILF2, ELP2, NDUFB1, FNTA, DYNLL2, DCK, PSMD8, CDC123, PPIB, PPA2, NOS1AP, GAPDH, GLB1, PLPP3, IGFBP5, INTS8, DCAF16, PSMB4, ABI2, DAD1, ALG5, SPCS3, PSMA5, GFUS, CRTC2, POLR2J2, ARMCX6, SNAPC5, EGR3, GOT1, BUD31, SCO1, GMPR2, ZFAND2B, RPL9, SMIM20, POLR3E, ZNF622, SIAH1, SAMD4A, SMG7, OAS1, STARD3NL, SPRED3, TXNDC17, OBSCN, PSMB3, C14orf119, ESD, PLEKHA2, NME2, ZDHHC13, NCOR2, UFL1, HSPD1, SLC6A6, NSL1, ANXA3, RINT1, CCT2, IDE, ZBTB4, SRSF3, TXNDC12, LMBRD1, VPS33A, XAB2, STEAP1, H2BC11, SNX5, LTN1, TBC1D23, TMEM106C, CCZ1B, MPRIP, SLC4A5, MED23, C1GALT1C1, HGH1, FDPS, GMPS, ANKDD1A, COMMD10, SRSF2, UBR7, FH, FYCO1, RPL31, ASRGL1, COPS4, POLR2G, ZW10, LRCH4, RPP40, VTA1, COL5A1, DHCR24, YME1L1, HGS, COQ9, NOP58, HEXB, RPL6, CTDNEP1, CRTAP, ATP5F1C, H1-2, BLVRB, KLHDC2, MRPL16, COPS2, GOSR1, PDE8B, NEDD1, RAE1, LTA4H, OPA1, EHBP1L1, BKGD, TRMT5, UBE2D1, PMS1, CARHSP1, ATP6V1E1, KLF6, COPE, SPTLC1, SLC39A8, MRPS15, SCFD1, MRPS24, ZNF121, KCNC3, VAMP2, TTC28, FOXP4, HNRNPLL, SDF2L1, DVL3, H2AC20, BLZF1, EIF4A1, SEC24D, TRAPPC5, MSMO1, MIDN, PPAT, MAGED4, ATG5, OPA3, TECR, MACROH2A1, MTSS2, KLF7, PGPEP1, PMPCA, ALAS1, CLTC, NDUFB5, VPS50, ZMIZ1, CTNNA1, PRPF40A, TPRKB, AMMECR1L, CYRIB, GPX2, RPS3A, NIF3L1, LRPPRC, SYNPO, CLPTM1, MPC1, ANXA2, CDKN2AIP, DCLRE1A, SNRPG, ORC3, GNAI3, ARPC4, POLR1C, MGST2, SRCAP, ENTREP3, HYAL2, YARS1, PLEKHG2, RNF44, FGFR1OP2, MGST3, RSL24D1, ZNF765, PSMB6, RAP1B, ANKRD10, MBD6, DDOST, GIGYF1, TEAD3, NUP133, SEMA3C, SVIL, MAP2K7, MYC, CTSF, SHFL, MFN1, IDH3B, PSMD13, TMED2, RAPGEFL1, SEC13, BCAP31, VPS4B, PKHD1L1, STRADA, HIC2, SLC25A5, URM1, REEP5, SPAST, PTPN12, MRPL23, NIFK, MICOS10-NBL1, RRP36, SLC39A6, IDH3G, RPL22L1, SPIN3, FBXL18, PGD, UBB, TP53INP2, SUPT7L, RSKR, NOMO1, HADHA, ERAP1, ADK, ELF4, SPCS1, TMX1, STT3B, PRMT3, CUTA, SCAND3, SNX17, ATP5PB, NUDT12, BCORL1, PPA1, DDX24, NLGN3, WDR48, LRCH1, DHX29, TIMM23, COMMD8, MYDGF, NCKAP1, RAB5IF, CYB5R4, PEAK1, USP6, IGBP1, ADAMTS15, TP53I11, TMEM70, SLC16A2, CUL2, CLDN12, NFIC, KHNYN, FUS, CRTC1, BICRA, TLCD2, HADHB, VAPB, GPS1, KRT8, HIKESHI, CDK5RAP1, NME3, TTC8, PUF60, PLEKHH2, FASTKD3, PTPN18, NFAT5, ANAPC11, TMED3, MRPL44, AP1M2, TTC1, LMLN, PHF6, FARSB, WDR3, LTB4R, TMCO1, PEA15, ZNF587, ACBD5, RLIG1, ZFAND3, NIP7, HSPA9, TRIM56, MTCL2, MAN2A1, H1-4, ARL17A, CDC40, PSMA7, ETFRF1, H2AC19, C18orf21, SNRPB2, MICAL3, H2AC18, GART, PRMT1, NDUFA13, GABARAPL1, CAMLG, DTX2, PSMC2, HNRNPUL2, MRPS10, NOP56, IBA57, EBPL, SNRPC, GPR4, COPB2, GMFB, MAEA, PDCD10, H2AC8, MDH1, CCT5, TM2D2, OAZ2, APIP, PEX3, SGMS1, SRCIN1, PA2G4, ALG13, G3BP1, GRWD1, B2M, ZNF468, HYOU1, UQCRC2, RPLP0, ATN1, NOL7, TMEM258, HACD3, L3MBTL1, GRN, SELENOT, NDUFC2, YIPF5, TULP3, FAM131A, RANBP1, TM2D1, KANSL1, LRIG3, RPL18A, SEL1L3, GTF2E2, TGFB3, COPS5, CENPC, AP1S3, PSMD10, SLC25A53, ACADVL, SLC6A1, IMPDH2, PYROXD1, TRNT1, KCNE3, TRIM44, PPFIA4, RPL7, IGSF8, PRDX1, NDUFV2, RNF103, CHCHD10, NIPSNAP3A, SMU1, CFI, SAMD8, LMTK1, ARFIP1, DDRGK1, NDUFA9, PFKM, PDE12, SPEG, USP33, NOC3L, PGRMC1, OGFOD1, NUDT16, PHB1, NUDT19, NOMO2, IFITM10, CDC16, ZNF793, HPS3, TMEM87A, SLC19A3, RMND1, PON2, MAFF, CORO1B, DPY30, PSMB5, ERCC3, YTHDF2, MDP1, POR, MAP1B, SLC39A10, NMRK1, PSMB7, ZNF816, TCF7L1, ZFP36L2, COX6A1, RPL35A, TAF1C, CTBS, ZNF184, NMD3, HLA-B, RRS1, CCDC92, INTS14, SPATA2, IGFBP4, ERI2, AGA, ZNF621, PSENEN, GREM1, HSPA13, PRR12, MIA2, TRPV3, ARHGAP30, NR2C1, APRT, VASP, MCM3, UBC, ITM2B, XRN2, RPL24, VSTM4, PAQR6, IARS1, ZNF845, BCL2L2-PABPN1, RASA4B, HDAC7, TULP1, SEC14L1, BTD, KCND1, NELFE, TMEM106B, GBE1, SLC25A23, MLLT6, CAT, M6PR, SLBP, DPP7, CDC23, PCTP, EXOC6, TRIOBP, LGALS3, KNSTRN, TMEM208, NAV2, DHX9, H4C8, GABARAPL2, TRMT10C, FDFT1, NELFCD, MIDEAS, DBR1, ECD, CCND2, EPS15L1, HARS1, SPINT2, MED30, ATP6V0E1, FUCA1, HSPA5, KIFAP3, EIF3G, CMTR2, RXYLT1, HBP1, PRPF39, MMUT, SVIP, HLA-C, TNRC6A, PET100, KAT5, SLC35A5, CPD, AHDC1, SRP72, NOL11, IPO11, NDUFB6, PCNA, FBXO21, EIF4A3, UBA2, TGFBR3, MTURN, TSPAN6, H2BC18, YWHAB, DNAJC8, DPY19L4, NLGN2, PFKL, BPHL, PRPS2, KRT23, POP4, TRMT2B, PRR15L, NSMCE1, MIPEP, PPM1F, EEF2K, SDF2, ABRACL, THOC3, EIF3I, HNRNPA1L2, ZWILCH, RBMS2, YLPM1, ATP5PF, COPB1, CYC1, LMAN2, RARS1, PFDN4, GPHRA, CGRRF1, BAX, NAPB, COG2, MUC3A, UNC45A, ATP6V0D1, CELF1, TNIP2, YAF2, KIFBP, VBP1, PGM2, NUSAP1, MANBA, TMTC4, ODC1, TC2N, GPATCH2, AIG1, LONRF2, AIMP2, YY1, PROS1, MRPL33, PLS1, PSME2, ATP6V1G1, MANF, PRDX4, ABHD17B, ETS1, HSPA8, CTNNAL1, GTF2B, MRPS18B, C12orf57, SHISAL1, RPS26, H1-3, RGPD2, CCNK, SETD1B, AP1B1, CCN1, HSD17B10, ENO1, RCN2, OSBPL9, RBM4B, BAZ2A, CBX3, XPNPEP1, PSMD3, INIP, CLP1, CCT3, ENPP4, MRPS18C, NKD1, PIGK, PCCB, MYOM1, SPINT1, TMEM106A, PRDX3, HPGD, MICOS13, SMG6, SYT15, ABCF2, LYPLA1, COPS3, PMF1, MINPP1, GET3, CSTF2, SAMM50, OTUD3, LAMTOR4, ACAT2, CAPG, NUP88, LDOC1, TTC38, G3BP2, TSG101, GABBR1, EIF4EBP3, STIP1, TBCC, DNAAF2, CPE, PSMB8, WASHC4, PRPF19, ATP6AP2, FAM193B, ADAM20, MUC4, EIF3D, NFATC4, ETFA, HMMR, CSTF1, BUB3, PDE4A, ZNF587B, MRPS25, SH2B1, ZFP36L1, KDM1A, IFNAR2, NR2F2, ATF7, MDH2, DECR1, PIGN, TUBB4B, RRM1, DKC1, DAP3, MPV17, RPA2, WRAP73, TALDO1, TRA2A, HSPB6, TMED5, DCAF13, ZFP36, FARSA, ATP5F1A, ZBTB7A, GPATCH8, SKIC8, MRPS7, TAP1, PCID2, PIH1D1, NRBP1, WDR74, SLC25A24, HYCC2, DPH1, DDX47, MEF2D, NDUFAB1, TSN, PSMA4, CASP4, COX7A2, PDCD6, IFT25, PRKCB, SAMD4B, SRP14, YWHAZ, ZNF12, METTL9, CREB3L2, FOXJ2, LSG1, ZFTA, PRDM2, PHACTR4, CPSF3, GTF2H2C, MOB1A, CERS2, RGPD5, YJU2B, TGFB1, ASAH1, VPS35, DCTN3, MPHOSPH6, MRPS30, MRPL39, NUP160, NDUFS4, SHANK3, TTC27, HSBP1, CREB3L1, HOXB3, NME1-NME2, HOXA3, BAMBI, TUFM, DARS1, TRAPPC13, TCHP, CYB5R1, EAPP, PABPC3, LEPROT, NUP205, S100A6, AASDHPPT, NDFIP1, SSBP1, TBC1D3H, HAGH, UQCRFS1, GALNT3, TBC1D9, RUVBL1, SKIC3, GPN3, PSMA6, ABCD3, WBP2, SMYD2, MRPS35, GOT2, HNRNPA0, RMDN3, ACADM, NCOA6, NDUFA8, PAFAH1B3, DDX18, ARL6IP1, ZNF580, ITPRIP, OGG1, ADH5, MSI1, CNPY2, LAP3, ORMDL3, XRCC6, TXN, RBM45, ANP32B, PDCD6IP, LDLRAD4, HMGCR, GNL2, CAND1, CLPP

Column: pone.0098187.s015.xlsx-The_paired_FF-FFPE_colon_set-Patient_ID
Caption: results. The sample sets are described in this section, in Table 1 and in **Table S1**  Detailed information on the sample sets. (XLSX)  Click here for additional data file
Genes (11): BBS9, C9, SUPT20H, PLAC8, C6, C7, C3, C5, C4A, C2, C12orf57
